Paper: PMC7448559
Gene lists read by software from the paper's tables and supplementary files (Rummagene). Names were converted to human gene symbols, whatever the organism studied; row order is not kept.

Column: ol-20-04-11976.nxml--Gene
Caption: CGC and CPG databases, 13 SNPs and two Indels were identified in 15 genes (**Table I**)  Functional assessment of the germline mutations and prediction of their effectAKAP9DOCK8HIF1AHLFKMT2DMLLT3MN1NKX2-1NRG1PRDM2PTPRCRAD51DRNF213ROS1WNK2
Genes (15): AKAP9 DOCK8 HIF1A HLF KMT2D MLLT3 MN1 NKX2-1 NRG1 PRDM2 PTPRC RAD51D RNF213 ROS1 WNK2
